Gene lists read by software from the paper's tables and supplementary files (Rummagene). Names were converted to human gene symbols, whatever the organism studied; row order is not kept.

Genes (2277): BRD8, INVS, ZFP41, FMNL2, ASXL2, TKFC, TOR1B, LTBP4, ANKEF1, UBL7, SPATA33, TRAPPC12, PXYLP1, SIM2, LETM1, ZNF619, TIMM29, MRPL19, XRCC3, CRIP2, MIMS2, CPAP, ATAD2B, INTS9, NUDT16, NBN, ZCCHC8, TMED1, NUDT16L1, ACVR2B, USP24, SNX27, SLC26A6, ABRAXAS1, HNRNPF, SNX6, POLR3D, KIF20A, LBX2, HMGCR, ACTR10, CEP19, PPP2R5D, HARS2, ZNF397, PRKCI, ZNF688, ASB3, PLEKHS1, CAMK2N2, DTX1, TAF15, ZNF572, EIF4A1, CRACD, INTS3, UHMK1, LRRC31, CNOT1, SMIM14, RSBN1, KPNA6, FKBP3, ITSN1, NAGK, NDUFB6, ZNF112, SCAPER, TGFB1, CDKL5, DNAJC14, UBR2, NDUFV3, PLSCR3, L2HGDH, SLC26A1, POMK, DIP2A, UBA7, SLF2, WDHD1, ZNF654, NMI, LEO1, SLC30A6, NCOA5, THAP3, CDK8, MTMR4, ERLN, CTR9, ANP32A, NUDCD1, KRT20, GBP6, ELOA, RRP7A, DEPDC1, THAP10, HINT2, KLHDC9, CRLF3, DNAJC21, MARK2, S100PBP, STK33, SDCCAG8, SOS2, CEP128, USP40, NAPB, MTFR1, ZNF569, MTFR1L, GTF2E1, ARFGEF2, CALM3, BDP1, OCIAD1, EDEM3, BCL11B, GINS4, STRBP, RWDD2B, TTLL11, KDELR2, KIFAP3, PXK, EIF2AK3, CIAO1, TIMMDC1, ICE1, ZFP90, NLGN2, BCDIN3D, G2E3, KHDC4, ZBTB25, TGFBR2, DST, NELFA, ZNF771, TMEM128, POLR1D, ARSJ, ADAT1, NUP155, HSPA8, SAMD1, RPL21, IPO9, SQLE, GEMIN6, ZNF808, TARS2, SUV39H2, JPT2, RPA3, PCDHGA6, SAMD5, STAG2, EGFR, PRKCG, CBLB, NGLY1, MRPS10, ATP2C2, GADD45GIP1, ZNF599, RPP38, MTUS1, RBBP9, SKP1, NIPA2, SUPT16H, SHROOM1, TNFRSF25, SAAL1, TEX264, ZNF589, RCCD1, KMT2C, CHD7, ST7, BMP2K, EBAG9, KRT81, ADPGK, CHCHD1, MIER3, FGFRL1, CEACAM1, DPCD, NEK7, PLS1, NME3, HEPH, ZNF749, SCFD1, DHRS7B, TUT4, ENC1, SBK1, TRAPPC6A, MFAP3, ANXA4, KIAA0319L, BRD3, ZNF501, CBY1, TMEM179B, ELAPOR2, FSD1L, CHM, SRFBP1, MTLN, TTC5, ADAMTS17, DTX3L, USP47, BPHL, CHD9, RAB1A, MTREX, TMED10, PTMA, NMRK1, STAG1, ZNF41, MUS81, HAS3, BAZ1B, NXN, ZNF565, FSCN2, KHK, CMC4, TRIR, RAB11FIP3, CEP350, MAGI3, METTL4, RPS6KA2, DCAF11, ACBD4, SMU1, AADAT, PDE6D, HEXIM1, EID2, HDGFL2, STIP1, ZFAT, NSMCE1, ZNF485, LZTR1, LMCD1, UTP3, NUCLEOLIN, POLR2I, GRHL2, ENHO, ABR, GALK1, MAP2K5, KLHDC10, COPS3, UBTF, TBCCD1, GNE, PCSK6, FBXO8, BTN3A2, TBL2, UBAP2L, ZNF623, C1orf74, PJA2, BMP2, RNF41, TCTN1, TGDS, TP53I3, TTYH2, MOB3B, PIH1D1, RABL2B, GFM2, ATG7, ATP6V1D, RUSF1, TNS4, ERLEC1, FBXO34, LARS1, NCOA4, IP6K2, SLC46A1, LIN7C, GALNT1, SMC6, GMNN, ADGRA3, POLR1H, ARHGEF28, SEC23B, UTP14A, AIRIM, CASP6, NFIX, PRUNE1, CNFN, VPS72, BMP7, RIDA, NDUFB1, ZNF527, SMCO4, H3-3A, ZDHHC6, MBD5, MUC17, ROCK2, DFFB, CRELD1, ZNF502, HMMR, CCDC196, ENTPD2, KNSTRN, CARD8, RNF8, UGDH, DOK7, VPS13B, SRSF7, RAD51C, PRPF38A, MLH1, CCDC28B, NMD3, METTL15, NDUFV2, COX15, NUDT18, MDH1, NUDCD3, LENG9, FANCE, FAM168A, SPTLC2, NXF1, SCAI, ZNF670, IL10RB, P2RY11, PPP1R12B, ZNF329, TM9SF1, DNAJC4, CMC1, DMTF1, ANKRD50, TIGD2, SNUPN, WDR24, DOCK1, ZMYM3, PRMT5, FNTB, SLC35E2B, TMEM141, BCL2L13, WDR1, LIG3, MRPS17, AKAP10, MRPL46, TLCD1, TIMM21, MAST2, TSPAN1, H2AX, DCLRE1A, SPCS2, TRIM13, MORF4L2, TM2D3, RHOBTB1, DOP1B, ARID1A, RAD23A, UQCC2, ODAM, NEK11, CCDC142, RUMY2, GSTO2, ZNF672, S100A11, RIMOC1, NAXE, SP4, ZNF37A, KAZALD1, ENSA, TMEM175, TRAPPC4, TMEM230, MTERF3, PSME4, POLQ, FPGT, THOC6, JRKL, ANXA10, LUC7L, NRBP1, MAT2B, SPDEF, BMPR2, CCDC80, IFT46, ZNF48, ZBTB49, ZFR, ZNF554, APLF, ZNF646, NSL1, PARG, ADAMTS13, ZNF189, BLMH, MTHFD1, SAMD15, PSMG1, PPP2R3B, PKP2, GPT2, AFTPH, MKLN1, NUP37, ENTREP3, ZBED11, MRPS28, THAP6, ORC2, IKBIP, UPF1, PTRH2, XPC, SWSAP1, TADA2A, POLD3, ALKBH1, CYP51A1, C17orf75, DHPS, HSPA4, PITPNC1, TRA2A, KANK2, SLTM, ZDHHC13, CYB5D2, RPL36AL, CEP41, PHF21A, PTGER4, CPSF3, SS18L2, TEFM, SLC7A2, LYST, IKZF2, PACSIN3, RSU1, RAB28, HIRIP3, IDUA, BKGD, DDX50, CYP2J2, DCTN1, SANBR, CCDC102A, EMSY, ABL2, RALGAPB, FBXO46, JADE1, ELP1, MEX3D, MAP3K4, ACVR2A, PANO1, ARPIN-AP3S2, CRTAP, ATP5PD, NSD1, EMC9, SOX12, NR2F1, C14orf119, AASDH, DNAAF10, TMTC2, DMAC1, CERT1, CLDND1, ZBED8, TM2D2, PPFIBP1, ENTPD6, PDRG1, DTYMK, SIRT1, CCDC14, PRKACB, CCDC90B, VTN, TBC1D12, ANKHD1-EIF4EBP3, MYO1B, DBNL, PAN3, PPP2R3A, KIF15, TTLL5, SH3D19, SYNE4, TOX3, LMLN, CHLSN, ECT2, DNAAF2, EFCAB7, ZNF627, ZNF286A, RARS1, SCLY, HSD17B8, ZNF227, SACS, STAT5B, CTC1, ZNF230, SEMA5A, HSP90AB1, TBX6, ARFIP1, WDR27, MAOA, TUBE1, CCHCR1, ZNF653, IFT70A, CRNKL1, RALBP1, ZNF768, PHYH, SREBF2, SPATA13, FIGNL1, PDCD11, PHAX, PHF14, GDAP2, WDR7, RIOK1, METTL23, RRP8, DYNLT2B, CREB1, CWF19L2, POP5, CAMK1, CSNK1G3, GARRE1, TNIK, ADSS2, UFSP1, EPOR, CETN3, WBP1, F5, MANEAL, SVIL, PDS5A, CADPS2, PLEKHF1, LPAR6, C1GALT1, SPIN4, NBEAL1, ESCO2, BTRC, CTCF, XDH, MAVS, STX6, IRF2, OSBP, EPS8, EML2, RABGAP1, ETHE1, ALDH7A1, FRRS1, GSTCD, CEP68, MRM2, MSMB, NFE2L2, NUDT17, PPM1K, TM7SF2, GATM, PLS3, ATP1B1, PTGER2, KLHL12, ARID4A, TMEM223, MRPS11, USP4, KPNB1, YTHDC2, MMUT, PCNT, TASOR, PRPSAP2, MSH3, ZNF609, CDAN1, DHRS4L2, SCCPDH, MKKS, SEMA4F, GDAP1, TDP1, DDAH2, TRIQK, RO60, CCDC24, NASP, CETN2, FCF1, HMGN2, TRIM23, APAF1, EEF2KMT, BBS12, ADORA2B, MTMR12, ZNF222, TTL, ACTR3B, MRPL45, DRAM1, TMX1, TMEM254, ATRAID, ZSCAN20, P4HA1, WDFY3, CEBPZ, TUBB, SNAP47, RANBP1, ARSG, CSE1L, RHBDF2, HSPE1, PBRM1, VPS41, PCDHB12, FAM161B, MRFAP1, BTF3L4, PCDHGA1, GANC, AGR2, C11orf71, SLC7A5, ALOX5, GTF2E2, STS, ZNF324B, CENPI, IMPDH2, SNX17, DHX34, TMEM203, RNF187, AUTS2, ALG12, ZBTB8A, NADK, CDC42BPB, MARCHF3, SLC2A10, NUP35, CHCHD4, ZNHIT6, SAYSD1, RPL7L1, FAM135A, FLYWCH2, GCKR, DIPK1A, DYNLL1, SRF, DHRS7, ACSL3, TMEM65, TARS1, SNRNP40, ATP5ME, APBB3, FLT3LG, SUMF2, TRMT44, NSF, CCM2, ANKFY1, MTO1, CEP78, ACER2, RNF167, RANBP10, EXOC5, TRIM15, WRNIP1, FBF1, CTF1, ZNF567, METTL8, CFAP20, MXD4, LRRC37A, SLC75A1, KDM5B, RRAS, NAGS, ANKRD27, ITPR2, ZNF248, SIRT5, NGRN, SSH2, ATP2B1, GID4, UGT1A6, ZCCHC4, TSPAN31, DCAF12, TTC1, HOOK1, NOS3, CPT1A, HNRNPH3, RB1, EPB41L2, NOXA1, PYGO2, TCN1, FAM174A, TET2, MRPS7, ARHGEF37, RAD50, RTL6, RUMY1, ACTR3, DSC2, CXXC1, MCEE, SUB1, NCAPD3, ERG28, TOGARAM1, CKAP5, ASAP2, TMEM131L, RNF214, SERINC5, ATG10, CEP97, SIX4, THBS3, RNF114, PRKAB2, IFT38, QTRT1, MAP7D3, TFB1M, POLR3H, SMG7, AFG2A, N4BP1, HTT, POLH, TMEM216, MKRN3, DAGLB, RUNDC1, MTHFSD, HSPA4L, ZNF429, GRAMD4, SLC4A8, INTS5, COG8, MTRFR, HNRNPA2B1, HELZ, RGPD2, ARMC8, PHF11, UCP2, ARSK, ZNF148, HOXC6, SELENOH, NSUN6, COPS6, EHMT2, EGLN3, LRRC20, GATB, LGR4, DHRSX, THAP8, SPCS1, UQCC1, UBXN7, MIS18BP1, FILIP1L, NAT14, CYFIP1, ZC3HAV1L, TOP1, GOLGA1, SPDL1, EIF5B, PCED1A, IL17RA, ZNF146, HRH1, P4HA2, ERP44, NUCKS1, GPR180, CREB3L4, RIOK2, TAF6, TSPAN10, SPTLC3, CCDC141, PI4K2B, CDC37L1, HAUS3, TFAP4, NAB1, INTS14, CISD2, ORC4, KGD4, ZNF571, TMEM139, PPP3CA, ABCF2, IPO7, FZD4, KIAA0586, BBOF1, TRRAP, LNX2, RAB8B, STPG1, TLR4, MARF1, CEP290, ZNF888, CCT4, MAN2A1, GINS1, STRN3, WDR82, TEDC1, SRBD1, ZNF583, ZSCAN26, CCDC61, BOLA1, SSTR1, CIAPIN1, PHF5A, SLX4IP, C5orf34, DRG1, DAAM1, SELL, PRR14L, KIF3A, PHF3, DDX56, RNF145, PLCB3, NFE2L1, SLF1, ASAP3, POLR3K, DNAAF3, RAD52, NCOA3, NIT1, MET, MRPL13, ANKRD17, FTSJ3, PYCR2, RBBP5, WDR25, USP28, RXRB, MGMT, EHMT1, MYL9, GFER, ZNF585A, ATP13A3, LAMP1, RCBTB2, VDR, GTF2H4, GEMIN4, TRIM69, PAIP2, CCDC18, HIPK2, CEP63, FAM114A2, EVI5L, QDPR, CARD11, GRWD1, WDR6, WASHC3, ARPIN, H4C15, MYO9A, BLOC1S4, RPUSD2, SURF1, SNAPC1, ZBTB21, CSTPP1, ZNF12, NDUFAF1, PRDX2, TEX30, ATXN7L3B, EXOC4, ZNF503, COX16, TOMM6, KSR1, GRPEL1, VPS13A, TMED7-TICAM2, TAF8, TRIM65, DICER1, SPTSSB, NANS, U2AF2, ZNF638, NF1, C19orf73, C11orf24, VAPB, RUMY3, TRMT112, SAFB, SPECC1L, UGT1A1, KEAP1, NDUFA2, SOD3, TMCC1, PMS1, LAMB1, JAGN1, TMEM64, SPINK5, RUVBL1, RAVER2, HPS5, POGZ, UTP6, SRCIN1, YIPF2, GLRX, TMEM184A, BRWD1, ZBTB45, ACOT8, ERCC4, ARRDC3, SLC4A7, CEP170, LHPP, CISD1, ST3GAL2, TTI2, FZD6, FAM3C, UQCRQ, DENND2B, TRMT61B, RPAP2, CFAP184, TC2N, PSRC1, RBM4B, SNX29, NVL, NRDC, KDM1A, RPL17-C18orf32, MIX23, WDR89, NONO, GMPR2, MRPL50, PDLIM5, PANK2, PIWIL4, NDUFA8, ANG, C15orf61, UPF3B, MTF1, CLASP2, PCYOX1L, TMEM68, DSCC1, TMEM87A, TMEM186, UBE3C, TWSG1, DROSHA, CAAP1, EIF2S3B, RGL2, ATXN7L1, STK38L, GKAP1, MIB2, TMEM67, BRWD3, TIMM17B, TMED8, CHTF8, FAHD1, ADM2, PRPF38B, NIPAL1, ESRP1, HMBS, BMS1, ZNF410, FASTK, TLCD3A, MRPS6, PAFAH2, RUFY1, EBPL, SETDB2, LMNB2, TMEM14C, PMS2, NFE2L3, RNASEH2A, USF2, MSH6, SYMPK, METAP1, SCLT1, C19orf44, RPA1, MRPL36, DGKQ, ALPK1, RELCH, LONP2, DENND4A, TTPAL, ZNF830, DNAH6, ID3, NEURL4, ZNF793, DCAF7, CHD1, ZNF250, GEMIN2, TCFL5, LGALS4, SMYD4, ZNF691, ZCCHC17, SGCB, ZBTB5, TFF1, TCEANC2, MLH3, GSDMB, KLHL28, STIM2, POF1B, CDC50B, BUD13, SWI5, ZCWPW1, HNF4G, FNBP1L, RMI2, PLCD1, HCFC1R1, CTBP1, ORC5, NUAK2, EXD3, LYZ, NARS2, FUT8, NUP58, PUS7, RBMX, HAX1, EIF3I, MAP3K5, NFS1, PKN2, STMN3, GSS, DLGAP5, DNAJB6, HACD2, PCGF3, EIF3A, ATP9B, MAP4K2, CROCC, ZNF235, DPH5, CLBA1, SASS6, HMGB3, XYLB, RGPD6, PDCD2L, RPS6KB1, ARFGEF1, MYO15B, SRR, HYPK, ABHD15, VPS37A, UBA6, PRSS12, CEP104, IQGAP1, C11orf52, SMG1, PPP1R21, DSP, GNPNAT1, PTCD2, IFT140, FYTTD1, KIF27, ABHD10, PIGK, CACYBP, MUC13, FAM193A, DENND4C, ACYP1, AP4S1, LYRM1, MACF1, ERBB2, EIF2B4, CASP10, UBE3A, LSM6, CALML4, SBF2, SMIM11, CLPB, ENKD1, MIA3, HDDC3, SGMS1, DDX52, TBC1D3D, PCDHB9, DZIP3, CCDC186, SPRR1A, TMEM123, CPNE3, NDUFAF2, NMNAT1, ZC3H18, FAM120A, TAPT1, SMC4, ZBTB2, OXSM, RBM7, ZWILCH, BBS7, SLC44A3, GPER1, TCEAL8, GARIN5A, ZBTB35, BAG1, ZNF133, MGAT2, FKBP15, CSKMT, UGT8, FOXO1, IGFL1, VPS45, AGTPBP1, MFSD2A, ZKSCAN5, FUT2, ENY2, ITGB1, NIPA1, ZNF117, USP21, GTF3A, KCNRG, C2orf72, RMND1, CCDC34, EPHA4, MAD1L1, USP33, TUBB4B, PDE4DIP, DDX60, SH3YL1, KIF18A, LMBRD2, LAMTOR2, ZNF232, ZNF606, MSANTD4, ARL13B, ZNF620, NPAT, CCS, CALD1, SLC27A3, VPS35, NUP62, IFT172, LSM14B, TRAK2, ZNF17, TRIM5, NDUFS1, TSSK6, TACC3, UBE2G1, APOL1, TTC12, TAMM41, ARMH3, YEATS2, MPV17, ECI2, GPALPP1, SPATA6, NEIL3, RNF2, BRCA1, XRN2, PFDN6, NSD2, SHQ1, LRR1, NLK, CZIB, APEX1, DDAH1, MTMR6, CRYBG3, MYNN, CNNM3, SLC25A30, LYPD6, FGFBP1, ERV3-1, RSF1, PRR15L, PRMT6, EHBP1, MRPL53, COA4, MNAT1, KANSL1L, FANCC, SMARCAL1, COA8, RALGAPA1, EARS2, CHD8, NME6, DNAJB4, NTN4, C5, MEN1, TMEM218, PEX11G, FIZ1, ZFYVE9, SELENOW, LRSAM1, ZBTB41, UTP18, NUDT15, RCBTB1, NKIRAS1, LGALS3, GIMAP2, TBCB, DNAJC8, TAF2, HNRNPLL, AFAP1, PMVK, ILKAP, PPP1R37, CTNND1, YAE1, RSBN1L, SPATA7, NEDD8, BTBD2, KRABD3, ZSCAN21, SMN2, FARSA, SRSF3, CSNK1A1, POGLUT1, MRFAP1L1, CUX1, YES1, MIPEP, SLC9A7, TSPAN5, PRKACA, TTC33, PITPNM1, THAP1, KMT2A, PLCH1, FCHSD2, ZNF184, GTF2F2, EIF4E3, RCN3, NPW, PAAF1, ZNF763, SPRY1, ALDOB, ZC3H14, NEB, SLC25A38, NDOR1, CDC42EP5, PM20D2, GAMT, DNM2, SUMO2, AHR, TAF4, FAR1, XRRA1, TAF7, BRD3OS, ZNF724, DNAJC6, WNT5B, FBH1, MACIR, ATRIP, ING1, TMEM97, METTL25B, ADGRG6, H2AJ, MGAM2, APPL1, MOB3A, MIA, STON2, METTL3, GOLGA4, AUH, FBXO30, OST4, OGG1, COA3, NIF3L1, SUPT7L, XPO5, SYTL2, METTL2A, CERS6, DDTL, KCTD6, ST7L, GLI4, SRP68, ZNF766, CDH17, ZFYVE21, PPIL1, PPP4R3A, TBC1D3L, ZNF497, CCNB1, STK36, IFT56, ZNF134, MRE11, PDCD7, GGT7, TMEM35B, NOL8, ARL4A, TNPO1, TSC22D1, IQCC, HTRA2, KAT14, RIC8B, SPINK1, PTPRO, MED20, TOMM70, SETX, ZFP62, RASL11A, KPTN, CSF1R, PARP1, TULP3, AXIN2, AP4M1, MARCKSL1, PARP4, RFT1, HDLBP, B3GNT9, LRRC41, MRPL17, ZNF75D, CRACDL, CEACAM5, MEIS2, RNF14, FRA10AC1, SPOP, RDM1, RPP25L, MATCAP2, EIF4A2, NIPBL, ALMS1, ZNF343, CCDC71, ZNF383, GNPTAB, WDR41, USE1, RNASE4, CFAP68, CRIP1, DSG2, AHCTF1, LRFN3, ATG4C, LURAP1L, IFRD1, AIDA, CCDC191, PIK3R4, SUCLA2, LOXL3, MSH2, NFXL1, C9orf85, CRELD2, MPI, HOXB13, PAM, MCPH1, BRD2, SNAPC3, RNASEH2C, HEMK2, MSX2, KAT6A, DALRD3, RBX1, SYCE2, CDK6, TRABD2A, NOSTRIN, ZNF775, ZNF91, VSNL1, SPTY2D1, C1R, CHSY1, TMEM14A, FIRRM, SLCO4A1, TTC4, AMN1, GPD2, RETSAT, PLEKHA8, NMRAL1, GZF1, ZBTB17, COQ8B, CBX1, HTD2, BTBD7, NAT10, EXOSC1, COQ2, ZNF404, PRXL2B, HELQ, CEP295, PAX9, IPO4, NEDD1, METTL13, APPBP2, OTUD4, STK17A, SET, RPGRIP1L, IFIH1, RPRD1A, CENPS, DARS2, CYB5D1, TLN2, PLGRKT, ACTR1B, CCT6A, TNFRSF19, ATP8B3, ENOSF1, SMC1A, XRCC4, NOLC1, TRIM27, XPO1, SKAP2, ZNF765, TSPAN13, APOE, HS1BP3, MUTYH, CDC73, HAUS4, LIMA1, HSPA2, BTBD3, CCDC125, ZNF544, HEATR3, MARVELD3, TRMT1, CFDP1, H2BC21, ASTE1, NET1, DIPK1C, NEMF, CYP4V2, PROC, GSPT1, ERLIN2, THTPA, DPM2, HSCB, ZNF175, RFXANK, BFSP1, POLK, EFCAB11, HPF1, KPNA2, PARK7, VIPAS39, PRKAR2A, SERF2, SF3B6, CHD3, DHFR2, SLC30A4, HNRNPK, RMND5B, DDX10, NPDC1, HMOX2, BRF1, ELAC1, NUS1, C9orf40, MRPL16, NUFIP1, POGK, SLC19A2, TMEM138, ZNF827, CLNS1A, DOCK7, ZDHHC20, RWDD3, GLB1, H3-3B, MED28, ATXN3, KIAA0232, ANK3, YWHAE, PRR3, ZNF304, ZNF713, CAPN8, TERF2, SEPTIN11, CNST, MTNAP1, PCDHB16, IFT27, RRAGA, ACTN1, ZFP1, ZNF226, UBTD2, CFAP298, NEK4, TRIM36, PABPN1, SIRAL1, TOP2A, PYGB, SCN1B, ZNF320, WAPL, HOOK2, GABPA, NOP14, CYP2B6, ZC3HC1, GCNT1, NFIB, PGAP4, DOK1, H1-0, ERI2, CREB3L1, ZNF510, GTF2H5, MDP1, TRIM4, BRMS1L, PRIM2, BANF1, CLTC, ARHGEF12, C2orf15, POLDIP3, AARS1, CD55, TMEM107, JMY, CDADC1, NHEJ1, LRRC56, DHRS4, EXD2, GTF2I, RIOX1, NFKB1, CCDC127, CCDC134, DDX19A, CDK2AP2, HECTD1, NUP43, NUDT9, FAM229B, SHANK2, DYNC2I1, GYS1, TMEM39A, PPARA, AGO3, TMEM161A, RETREG1, H4C14, STEAP2, LIAT1, MAMSTR, GLE1, PARD6A, TPR, ZNF23, RNF4, PIK3R1, PCNX4, BEX3, SUMF1, RPUSD3, ABHD5, FAM120C, EFNA2, ALDH3A2, EPHA10, UBE2Q2, NUDC, CYP20A1, E2F8, LMNB1, MEIS1, RAB3GAP2, SUCO, MAX, TBC1D14, ELL3, MED4, RBM6, TRA2B, RNF144B, GMDS, CPSF2, GSDMD, CGB8, TYRO3, ZNF436, SLC12A2, QNG1, SLC39A14, LARS2, ZNF74, MGAT3, SERPINB1, ZNF875, FXR1, HOMER1, DNAJA3, C2orf81, EXOSC2, PIAS1, SMG9, OCEL1, UBQLN4, STRADA, MYO1E, RBM8A, SLC5A1, COG4, SERTAD4, ISG20L2, ZNF79, DFFA, WNT8B, MSANTD2, ERLIN1, GNPAT, NCAPG, CRAT, ZNF337, CCDC121, KDM1B, SF3A3, ZBTB7C, ELP5, CSTF3, PIAS4, ELP6, FOXRED2, PRIMPOL, TPT1, PRPS2, PRPF4, USP7, MIPOL1, GON7, THYN1, MKS1, ILF2, FOXK2, ATP8A1, VRK3, FLNC, SCYL3, ATP11B, RDH11, BTN3A1, PWWP3A, MED18, PEX11A, OARD1, PIK3C2A, FSAF1, GULP1, TPM2, DLC1, CENPM, SLC29A4, SRGAP2C, PSIP1, LRRC23, IWS1, PHF20, CFAP263, HNRNPA0, PPOX, TANC2, FAM13A, ATP9A, AP5M1, CCDC66, SLX4, RBSN, SMARCA5, SLC29A2, SMG8, NUDT4B, ANAPC4, AASDHPPT, ELOVL7, FANCD2, ZNF586, MBIP, POFUT3, PRKCZ, WDSUB1, ARMCX6, CPT2, PELI1, CCP110, SERPINB6, DERPC, MLLT1, CUL1, PCNX1, VKORC1L1, TMEM256, UHRF2, GPX2, ANKRD26, MIA2, OPN3, TNKS, ARID4B, ARVCF, STX18, C5orf46, MTG2, TACC1, POLG, ZSWIM9, HIF1AN, SEZ6L2, MAEA, HIKESHI, WDR3, ECPAS, CDX2, XPO7, DECR1, STX8, ZNF322, ZNF341, C11orf98, TSPAN8, SSB, ZNF93, CINP, UAP1, TRIM59, INTS8, PTRH1, REEP3, PRKAR1A, PTPDC1, CUEDC2, PSMC6, PHF20L1, VPS52, PPIL4, INTS2, IFT22, SUCLG2, SPAG9, MSL1, TLE3, B3GALT9, CCDC117, MFAP1, H1-2, ZNF584, PRRC2A, PAPSS1, SRP54, RIN2, MST1R, LPIN2, ARFGAP2, PPP2R5E, BLOC1S5, IFI30, MAMDC4, IFT81, ANKS1A, LIPF, MLLT3, GAB1, DCAF10, WDR54, XBP1, UBB, AKIP1, LRRC73, NUP88, TMEM42, AMZ2, MMP24, FBXL5, CRCP, ABCD1, STRADB, DAXX, CPOX, INPP1, SDHAF3, MED1, BYSL, USP53, DNAJB2, DNAJC22, C2CD4A, NAP1L4, MORC2, CLK2, WDTC1, TRAPPC8, FAM53A, MRPL24, DHFR, TVP23C-CDRT4, RPS6KB2, WWC3, ZNF790, GPR39, RAB10, PTPRM, FANCF, LYSMD1, SHISA5, ZBED1, ZNF253, NOC4L, FER, EED, TAOK2, UMPS, CLIC3, AHSA1, SF3B3, MTIF3, PPP4R1, SERPINB5, TOP3A, BANP, MRPS33, GGT1, SMCHD1, LNX1, CERK, PSME2, ANKRD9, SCPEP1, ERCC2, ZFYVE28, ERCC6L, NEO1, APC, ZBTB1, KCTD1, PSMD1, DPF2, AARS2, MAML1, CSTF2, CDKAL1, LCMT2, MPP7, MAF1, MRPS30, PREB, ELAVL1, SNX1, ANXA1, DLG1, TDRD7, SNRPG, PLEKHG4, ITM2B, GALNT4, PLBD2, ZNF45, JAG1, FXR2, DCAF6, PPP2R2A, DNAL4, SIPA1, COG3, MOCS3, RAB23, SP6, PLCE1, SH3TC1, PDGFRL, HS3ST1, TIPIN, CSTF1, FNDC3A, CEP164, RBM48, VILL, CNOT3, VAPA, THAP11, HEATR5A, GEMIN5, PSMD4, KDM4B, RASA1, PSPH, SACK1D, LTBP2, ZNF221, ZNF3, ERH, PLCB1, TAF12, POMGNT2, AKAP13, EPS15L1, POC1A, U2SURP, LIN37, KIAA0753, HNRNPU, MPLKIP, DCAF5, GASK1B, PIGO, RGS12, FRMD5, SIAE, SKP2, UBE4B, EXOC6, SGF29, CSNK1G1, KRCC1, SNAPIN, REG4, STEAP1, ELMO3, CNOT10, ZMIZ1, KAT2A, GABPB2, NUP133, CARM1, SLC16A13, YIF1A, ZNF585B, MFN1, TTC17, GDA, FLRT3, CLDN7, SEC62, METRN, GOLPH3L, NISCH, GOSR1, TTI1, PMM1, NUP188, SLBP, ICA1, KDM6A, TXNDC5, BTN3A3, ZNF543, CNDP2, POLR2D, GTF2H2, NDE1, SLC25A11, PAK2, IRF9, KIFBP, CPZ, FGF18, LYPLAL1, GMPPA, BLTP1, LRRC26, XRCC1, SAC3D1, RIC1, CYP2W1, NDC80, TXNDC16, DTD2, TRUB1, TECPR2, CLK4, UBE2H, SYDE2, FOXO3B, ZNF692, ZNF550, POT1, FAM220A, PKNOX1, CPVL, SMYD3, SYNJ2BP-COX16, PTPN13, SOAT1, ORAI3, L3MBTL2, PCM1, RBMXL1, ZNF747, ZFX, NDUFAF3, ELP2, EIF2B2, TIMM8B, DBR1, USP12, FANCG, TRIM7, SNU13, C6orf141, MRPS27, JOSD2, SRSF6, ZC3H13, TMCO6, ILDR1, ABLIM2, ATF2, CUL7, ODF2, EIF4ENIF1, TSPAN12, TPST1, TYMP, GALE, TBC1D24, LYAR, IMMP2L, RPS6KA1, TST, KRI1, KCNE3, HSPE1-MOB4, FBXL16, TRMT5, RPAP1, ZSCAN9, VKORC1, DAD1, PROSER1, NARS1, USP37, ZFHX3, RMI1, CHMP4A, EXOSC7, CCDC137, BCL2L14, REXO4, PTGR2, SLC39A9, PYCR3, METTL2B, BOD1L1, PACRGL, MVB12A, FDX2, NFU1, DIXDC1, UBFD1, ZCCHC9, NKAPD1, ZNHIT2, TAOK1, NUP153, C2CD3, MRPL40, VPS13C, EFNB1, C8orf76, TMEM43, BBX, CCDC170, TMC6, ELMO2, DDX1, NBR1, ANKRD54, PRDX6, CELF1, EVI5, SHARPIN, TBC1D3I, WDCP, C19orf53, MIOS, TTC9C, EIF4E, CD2AP, CFAP36, MED31, IFT43, MIS12, GTF3C4, MYO5C, CAD
Column: mbio.00655-22-s0003.xlsx-BART_T_vs_pc_T_2_ps-Unnamed_1

Genes (531): LSM6, AARS2, AP3M2, MRPL21, CKAP5, OCEL1, TRPM7, LGALS7B, DOK3, SPTB, KIF2C, PSG2, EZH2, SARS1, AKNA, KIAA0930, PRSS3, DNAJC11, CACNG6, STARD4, PRDM1, ISG15, RDM1, PSAT1, COA7, CCT3, MTHFD1, CEACAM18, PDGFRA, SNRNP25, FANCA, THAP3, COL13A1, PCNT, APOBEC3H, MANF, MRTO4, RUMY3, KMT5C, TNNT1, GGT1, DNMT3B, TMEM8B, HRNR, TBX6, ESS2, ZNF609, ADARB1, ULK1, HJURP, APOL2, CBX4, RRM2B, PER1, DIPK1A, ERRFI1, E2F4, H3-3B, VIL1, PYCR3, LAGE3, SLC9A7, PPP1R18, CEBPB, GPAT3, FUT4, CCDC85B, CEACAM6, TRIB1, KRT86, POLR1E, CNTNAP2, PPARGC1B, NR1D1, HERPUD1, DUSP10, IKBIP, NR4A1, UBAP2L, CD276, EDA2R, REXO4, HPS6, JPT1, ZNF114, GADD45A, RHBDD1, PRKAB2, OTULINL, TTBK2, SACS, SOWAHC, CCNG2, PTGS2, FOSL1, LYPD6B, SULT1C4, U2AF2, PCSK5, CD274, NOCT, NABP1, BCL3, MAPK15, KNOP1, RELL2, CARS1, TCP11L2, CCNYL1, CORO6, CENPI, BRF1, ATP5MF-PTCD1, TOMM40L, NUDT15, TIMM22, ATP13A3, PUS7, ELOVL3, BICD2, CEP85, LURAP1L, TCF20, RBM15, CCDC86, RHBDL1, GCNT4, DPYSL3, RRP9, H1-10, SLIRP, CLUH, TMEM253, KRT81, CDH17, TUBB2A, MYL9, MARF1, FMNL2, AMN1, KDM6B, PPM1M, ARHGAP29, HCFC1R1, IFRD1, CUL4A, NME1, AMH, GPR153, CALD1, DUSP2, RAD51C, SLC27A4, GKAP1, SLCO4A1, FEN1, LYPD3, TCOF1, METTL27, HBEGF, SORD, RIMKLB, NHERF1, CHI3L1, STK25, BOP1, DHPS, ARHGAP19, ACVR2B, SLC2A3, ZFHX3, APOD, H1-0, NFAT5, MRPL52, PRELID1, ERVH48-1, ADA, SGTB, SIM2, LRWD1, ZNF593, PLK3, DMRT1, POP1, PKIB, ALDH1B1, NOC2L, KLHL15, NR2F1, CEP76, ACKR2, ZNF329, NOTCH1, ITGA7, C4BPB, DRAM2, POLR3K, NUDT5, TMEM41B, SLC31A2, ZNF337, UGT1A6, PCK2, MEIS3, HIRA, MAGEB6, FBXL18, GRB7, MATN2, CHAC1, ZNF697, DNAJB4, OLR1, SMIM29, OTUB2, EDAR, MARS1, UGT1A1, BOD1, MSMO1, DUSP4, MICB, TMEM141, APC2, RGS8, ZNF678, BCCIP, WDR4, TIPIN, HMOX2, DCTPP1, NLRP7, PHB1, JMY, DCUN1D3, DBNL, DBP, ARMC6, FAM169A, TUBB4B, IGF2BP3, HEG1, UTP14A, IFI30, TEDC1, LIFR, R3HDM2, PLCXD2, CITED4, GARS1, NSUN2, ELOA, KIF18A, NT5DC2, CYTH3, PADI1, SUSD2, IER5, ELL2, KCNJ11, COL17A1, MRPS25, UBXN7, THOC6, TAF1D, FABP5, TENM3, ARID3A, CREB5, DDX60, GADD45B, OSBP, MAP1B, SLC46A1, TRABD2B, TMEM68, SYTL2, DKK1, APOL1, VANGL2, SPRY4, TFDP1, GLS, HOXB9, SLC7A11, WNT10B, CNNM2, ZBTB21, SEC14L1, SESN2, IRF8, MACF1, CCDC137, SEPTIN11, ITPRIP, MRM2, DFFB, EIF4G1, ATF3, HSPG2, RBCK1, CARS2, MTHFD2, FRMD8, FGFR2, SALL4, UNC5B, ISG20L2, CLSPN, DHRS2, CPA4, ST6GALNAC4, LY6G6C, PARD6B, LYPD6, CD83, WDR74, MYL7, BOLA2B, IRF2BPL, MKNK2, CEPT1, MCM7, NIPA2, KAT6A, MTMR11, HNRNPM, TBL3, DNAAF5, CD55, GARRE1, FBXO30, POLR2I, EFNB1, GEMIN4, UBE2S, POLR1A, NID1, ABCF2, POLR2F, IER2, PDCD11, UPP1, CDKN1A, RUMY2, FAM151A, CEP57L1, EME1, HSPA5, PDE8B, ATP13A2, MAP3K5, RRP12, C11orf68, FLG2, ACYP1, ATAD3B, CLDND1, AARS1, EIF5A, ZNF165, YWHAQ, CAD, NDE1, GPR50, PDIA4, MYC, MAGEA2, TARS3, UQCRHL, SRM, FOXO3, TICRR, SAPCD2, HES6, ERH, VTN, RTN4RL2, PLK2, GDA, GFPT1, DOT1L, RHEBL1, TUBE1, ZFP36, EXOSC2, PSRC1, HSF2BP, KLF9, SNAI1, URB1, COL4A1, XPOT, EGR1, GDF15, TBC1D3L, SPRR2D, ALPG, LRRC8A, WDR81, CELF1, SLC20A1, MINDY2, FBXO46, BBC3, ABCF1, ADISSP, UBE2H, HSP90B1, SMG9, PIM1, IVL, HES2, UPK3BL1, TMEM50B, TRIP13, SERPINB2, KRTAP3-1, CATSPERQ, KLF10, BLTP3A, RLIM, PMAIP1, ATOX1, PPM1G, CREG2, RANBP1, RADX, RHOV, BIRC7, EML2, METTL25B, SLC19A2, GRPEL2, CEL, APOA2, GEMIN5, PRPF19, VSIG10, FLG, ZNF672, ATG16L2, SYT7, FARSA, ZNF341, CYFIP1, KLK14, ICMT, PALM2AKAP2, RUMY1, KRT16, MCM3, TEX19, CKS1B, IRF7, MCL1, HSPE1, BTBD19, ABCA12, GYS1, SPANXN3, TERT, LYRM1, CCNF, CNTNAP1, AP1S3, DOHH, EIF4EBP1, KIF21B, PRF1, ALOX5, LPCAT1, PRSS35, RUMY4, KRTAP2-3, GEMIN6, DEFB103A, CEBPG, HNRNPAB, GMPPB, TLE3, SLF1, POLR3G, ONECUT2, ATP5MC3, MCAT, ALPP, MOB3B, AIF1, PSG5, NOP16, ACER2, THAP1, SLC7A7, PAQR5, ARHGEF2, ASNS, FASTKD4, MCM4, HIGD1A, IPO9, SLC22A23, CST1, DCP1A, RP2, GCNT3, UHRF1, SLC5A6, POLR3D, USP53, STRIP2, FOXRED2, EIF1AX, GPRIN1, CENPX, ADGRA2, UMPS, TRIB3, MAX, LDLR, RGS16, RRP7A, PHLDB2, CTH, TRMT61A, DCAKD, MXD1, DDIT3, NUAK2, PSPH
Column: mbio.00655-22-s0003.xlsx-AE_BART_CL_vs_pc_CL-p_value_and_FDR_0_05; mbio.00655-22-s0003.xlsx-AE_BART_CL_vs_pc_CL-Unnamed_1

Genes (1044): FANCC, LARS2, ZNF7, GPRC5D, FN3KRP, IL17RD, TAPT1, PPP1R35, THAP11, MORC4, ST7L, IFI30, ZSCAN20, VPS72, ZFYVE28, TACC3, RANBP1, TRMT112, GNB1L, BRD8, SPOP, ZNF563, ABHD17A, ZBTB49, CWC25, PRSS33, ZNF235, PIGV, FBXL16, AASDH, SMUG1, TERF2, PIAS4, RRAGA, NYAP1, LBHD1, AKIP1, POLE, RAD23A, WBP1, IP6K2, MPV17, CCDC93, SETD6, CCDC167, DDX50, TM2D3, ENKD1, MAMDC4, GTF2H5, FANCA, SNRNP35, MPHOSPH8, ST3GAL2, MRPL16, RNF216, VSIG10L, ZCCHC9, ADCK5, MAPK11, EPOR, ECI2, HIF1AN, ZNF652, PABPN1, PMS1, ZNF609, VCF2, ATXN7L2, SETDB2, UHRF2, CCDC24, DIP2A, GBP6, DENND2B, COX19, CEP78, METTL3, ZNF799, MYL6B, ODF2, VSIG2, ZNF785, TMEM184A, TRAPPC4, FBXO46, SLC25A11, UBB, ZNF775, HDAC10, NAA40, PPOX, FCGBP, CCDC137, HARS2, LRRC37A2, PSMC3IP, RHBDF2, SPRR1A, INVS, CLK2, UQCC2, SF3B6, RAB24, DNAJC21, PGP, MOB3A, MRPL36, MPLKIP, RECQL5, ZBED11, HSPE1, TRA2B, ATG4B, NPHP4, TYRO3, PYGO2, GPX5, HSD17B8, NFIB, SLC26A6, MED28, ANKRD52, SLC20A1, EGFL8, SRCIN1, COA3, PHF14, PAXX, PPP2R3B, TMEM68, RBX1, GARRE1, POFUT3, METTL15, HOOK2, CEP290, CENPM, HSF4, SLC29A4, H1-10, XTBD1, ZSCAN21, NDUFAF2, POLQ, C11orf98, KLHL17, RDH5, CRABP2, CCZ1B, IQCC, IL10RB, DALRD3, GRIPAP1, CCDC142, ZNF397, SCPEP1, STX18, PIH1D1, DDX56, SMG7, TMEM42, ELP6, PARK7, R3HDM2, RNASEH2C, GFER, KANK2, SELENOW, CNOT3, CAPRIN2, POP5, RUSF1, KIF18A, CTBP1, ZNF623, TMEM203, DNASE1, C2orf81, BRICD5, KAZALD1, TROAP, HMGN1, RNASEH2A, TCFL5, TAF6, DHRSX, MRM2, PHF20L1, TTI1, STK25, CMC1, PMS2, MYCBP, ZC3H10, DPM2, EPS15L1, DMTF1, MLLT1, EME1, IDUA, GPR157, PNKP, C8orf76, IQCE, ZNF248, STOX1, HNRNPH1, POC1A, GEMIN6, AGAP6, CACYBP, LRRC37A, VPS52, MATCAP1, USF2, CPSF1, CFAP36, EXOSC2, NDUFAF1, MIB2, STK33, THYN1, LIN37, MANEAL, ZCCHC8, ELAPOR2, CCDC159, PLAT, DBF4B, NDE1, FBF1, FHIP2B, PWWP3A, RUMY1, MAN2A2, PRPF3, SMCO4, NR2C1, COPS5, USP12, SHARPIN, NUDT17, DNAJA3, RBM5, STX6, MTSS2, SEMA4C, MIS12, H2AX, SRSF7, POLA2, STAT2, FKBP11, PCGF3, OTUB2, METTL23, UCP2, TMEM223, TMEM138, AURKB, OCEL1, ASIC1, SPOUT1, SLX4IP, ACAD10, NDUFAF3, SEMA4F, DPCD, NISCH, CPOX, PRRT1, PFDN6, POLG, APBB3, POLR3D, ZMYM3, ZNF830, CXXC1, COPS7B, TRMT10B, TLR4, ZNF222, RPUSD3, CHD1L, GGT6, MAD1L1, SPIRE2, SUSD4, CHTF18, ZNF226, ATP5PD, RRAS, AADAT, IGFBP2, CDK10, FAM168A, ATXN2, KHDC4, GLB1, ZNF619, RAC2, TCEAL8, SWI5, ARFGAP2, PTPRO, NMRK1, TAF1C, TMEM86B, AGER, POLD1, NGRN, HOXC6, RPP38, SMIM29, TKFC, HP1BP3, HNRNPA2B1, DHX34, PRR3, PIGQ, NFIX, DYNLT2B, STK36, DOK7, ZBTB46, NUDCD3, LZTR1, DMTN, HIRIP3, INO80E, JRK, U2AF2, XPC, CFAP119, DZIP3, NOL12, KDELR2, KCTD6, ZSWIM8, TIMM17B, DHFR, MUTYH, TMEM218, LRSAM1, PRUNE1, REC8, LRRC45, ZNF23, ZC3H13, GGT1, MKRN3, MSL1, ANKRD26, DNAJC14, MTG2, TTC17, EXD3, PYCR3, LIPF, GALE, HIKESHI, KCTD13, BTBD2, NACC2, CDCA3, FAM234A, TIMMDC1, ZBTB17, ZFC3H1, NAT14, SUPT7L, DFFB, IL17RB, GNA12, DERPC, PSRC1, DPH7, PAN2, ERLIN1, NAP1L4, NRGN, DUT, TCTN1, PREB, ATAT1, ZSCAN26, C19orf44, THTPA, PABPC1L, HFE, ARID3A, ZNF691, TBC1D3I, NCAPD3, ACTR3C, ADCY6, TAF1D, MRFAP1, HPF1, RHPN1, AARS1, LPIN2, INTS3, DCAKD, SPATA33, TMEM161A, NLGN2, DYNLT2, MIX23, DBNL, IRF2BPL, EXOSC1, CCDC191, FAM114A2, PUF60, NSUN6, AP4M1, LMBR1L, ZNF771, FBXL6, RANBP10, ZNF3, HAX1, NBPF9, PLEKHS1, ZNF692, DCXR, SLC29A1, MAST2, ZBTB48, FASTK, SNRNP25, CCDC34, FOXP4, CLDN18, CPAP, MRPS9, TXLNA, CHKB, NBPF15, NAPRT, MRFAP1L1, DFFA, CSTPP1, ZNF343, POLR2D, UPK3BL2, TUBGCP6, D2HGDH, DMAC1, NSD2, SS18L2, ACBD4, APOH, ZFP41, SLF1, AVEN, CCDC61, ATG10, ATG16L2, THOC6, USP21, LYAR, TUBA1B, SURF1, ANP32A, PRPF38B, RPA3, EXOSC7, ZNF227, TFAP4, RBAK, NUDT9, ZNF544, CUEDC2, ZACN, EHMT2, SUPT4H1, CALM3, BOLA1, PYCR2, ZNF502, ZC3H3, ZNF641, BOP1, ACYP1, TMEM256, UPK3BL1, TAPBPL, ZBTB45, ZC3H11A, NEIL3, FLNC, EMG1, MTRFR, EIF2B4, CERK, TMEM143, TULP3, FBH1, FRA10AC1, MTIF3, NES, RECQL4, PDE6D, DAGLB, TIMELESS, CLDND1, HDAC11, ADD1, BLACAT1, ZNF12, PDCD7, RNASE1, WDR6, PANO1, CPVL, VPS28, ADGRA3, SHROOM1, HEXIM1, CHEK2, ZNF133, RAB11FIP3, CFAP44, LSM6, SPCS2, TNS4, RCCD1, ABCD1, SEMA6B, HAUS4, DXO, MZF1, STK11, UGT1A1, COPS6, C2CD3, TOP3A, RDM1, JOSD2, NUDCD1, FGF18, ZFTRAF1, SIRT5, GSTO2, CUL7, ASPSCR1, GMPPA, FIZ1, WDR97, CROCC, LFNG, MEN1, IGF2BP2, EFNA4, LRRC23, FHOD1, IFT172, ZDHHC20, MARCKS, LRP8, SMARCC2, RBM4B, ZFHX3, PAK1, FANCD2, ARL4A, KIAA0753, NXF1, TMEM141, ATG4C, NFU1, IL27RA, LRRC75B, SETD4, TMEM175, PSPH, ARID3B, TAF10, TRIM41, FKBP15, NIPA1, KNSTRN, RNF167, RRP7A, OXSM, ZNF697, PDCD6, NUBP2, RAD51C, MYL5, MICAL1, TOMM6, MKS1, DPF2, NBPF20, PRDX2, ZSCAN9, ZNF230, TBC1D3D, WASHC3, NUS1, AGO3, ITGA10, KAT2A, ZNF606, DECR1, HYPK, SUV39H2, DDTL, CSAD, TSPAN13, NIF3L1, STK17A, CENPX, TSPAN5, CCDC66, SPECC1L, ZNHIT2, AGAP4, UTP3, ENTPD2, SAMD1, QTRT1, LBX2, NUP37, FBXO10, ZNF875, NDUFA2, CSKMT, PSMD4, HEXD, MEIS1, NAPB, ZCCHC4, TMEM120B, BST2, BANP, GLI4, ENTREP3, COPS7A, PRKACA, CLSTN3, DDX11, ANKRD54, RAB4B, SH2B1, GKAP1, PCNT, KRI1, AARS2, DIS3L2, KIF24, CLDN15, CCS, CENPI, SUFU, CAMK1, SPINDOC, MTMR11, THAP7, ILKAP, KCNRG, PPFIA4, SELL, CENPO, CHMP4A, APOL1, ADAMTS13, MRPS6, LYRM1, MARCKSL1, ZNF672, GAMT, PRIMPOL, MIPEP, PANK2, KREMEN2, SRR, TJAP1, FAM219B, CCM2, INTS11, HNRNPH3, CAMK2N2, RBM6, PSIP1, TTC4, TADA2A, PHF21A, RTKN, BFSP1, BRCA1, PLA2G6, TRAF5, DAXX, HAUS3, TIGD5, MPI, ZNF341, VRK3, TTLL4, RCN3, WWC3, FAM220A, TRA2A, GPCPD1, ARFRP1, NBPF14, C6orf141, GOLPH3L, SLC27A3, POLR3K, AJM1, TDRD7, NSRP1, GINS4, FICD, NME3, MRPL13, MBD3, SNRNP70, RAB28, CIAO3, YJU2B, PACSIN3, CFAP298, STIM2, TTL, TEPSIN, ERCC2, NOL3, PKNOX1, CSTF3, CPT1B, MAZ, SLC75A1, RABL2B, LRRC56, MRPL53, ATP5ME, RCC2, NR2F1, PILRB, SRRM5, NUDT1, STIP1, FARSA, CCDC18, IFT27, EIF4A2, SPINK1, HEMK2, PRDX6, MSANTD2, ENTPD6, TP53I3, TSPAN31, TBC1D24, EXOSC4, MED18, HDDC3, YAF2, DNAJC15, RAD52, BLOC1S5, MOV10, PCOLCE, AKT2, COL27A1, TAOK2, EFNB1, SMG5, RRP8, STX8, EMP3, UTP23, NBPF8, ZMAT5, KDM5C, MST1, PM20D2, INTS6L, RIC8B, PCED1A, CCDC22, CDH24, MBNL3, SLC20A2, CSPP1, ELP5, ANKS3, DNAJB4, NEURL4, TNFRSF25, COG4, DDX55, THOC1, CHST12, MFAP1, ZNF337, AGAP5, LRRC14, PAAF1, HMGN2, NSL1, CCDC88C, MUS81, PLCXD1, CISD2, FAM53A, METRN, ZBTB7C, SNRPG, CDK2AP2, NFRKB, S100PBP, FAM193A, NACC1, MRPS5, IKBKB, DCAF13, CCHCR1, ABR, MAF1, TCEANC2, FIRRM, IFT38, CPLX1, LAGE3, LUC7L3, TAF12, CDAN1, POLG2, PBX2, DNAL4, NR6A1, PAQR4, SMG9, PPP1R37, TMCO6, ZNF768, RBM14, RNF187, TTC33, KIN, CDC42SE1, RGL2, SLC16A13, TSPAN10, PRPF38A, DYRK4, HINT2, SEMA4D, SNX17, CRTAP, PITHD1, NPDC1, EIPR1, RPP25L, SMARCAL1, TBC1D3L, ISG20L2, AATF, BOLA3, SPACA6, ZNF404, CTC1, KLHDC9, ZNF589, ATRIP, SLC2A11, TUT4, ADM5, PARD6A, MYPOP, FAIM2, THAP3, ZC3H18, BCS1L, PROC, CEP164, BICDL1, ZNF44, TRIM38, NCOA5, MRPL17, DSCC1, SCRIB, ETHE1, BCDIN3D, RWDD3, BANF1, ZNF688, CWF19L2, NADSYN1, SAFB, NASP, SKIC2, C21orf58, GRAMD4, IFRD1, DNAJC19, PACRGL, IRF3, NUP62, PODXL, GABBR1, ZNF747, MTERF4, INTS15, ROBO3, RABL2A, MAEA, MRPL24, IKBIP, HS3ST1, SLX4, NDOR1, SLC29A2, UQCC1, IFT43, NBPF19, ZNF565, ELMOD3, NSMCE1, MTHFSD, UBE2H, IFT81, HS6ST1, RGL3, WDTC1, NGLY1, ITPKB, GALK1, CCDC127, CCDC14, ZFP62, E2F4, ETFB, TTI2, ICA1, SEC61A2, XRCC3, RGPD2, RAD54L, XRRA1, MARCHF9, AP3M2, RPAP1, ZNF638, MLLT3, CZIB, KSR1, MTFR1L, NIT1, VTN, SEC23B, MTLN, NUP42, PSMG3, DNAJC22, FHIP1B, WNT5B, C2orf72, WDSUB1, EED, DNAAF5, MTA3, GTF2H4, TIMM8B, TLCD1, GLE1, BICD1, GPAA1, LAMP1, ACTR3B, DNAJB2, FURIN, DHPS, TRMT1, MRPS25, TONSL, SOX13, NDUFA8, STRADB, LUC7L, MKKS, QDPR, NFS1, ENO3, IQCB1, SMC1A, AAAS, SMYD4, FANCG, CYFIP1, RMND5B, CHLSN, FGFRL1, CLK4, NRBP1, NEMP1, CELF1, H2AJ, TBC1D9, DTYMK, DROSHA, GMPPB, ZNF862, PIF1, NDUFB3, ENGASE, SELENOH, SNX27, DTX3, TEFM, STRADA, POGZ, WDR27, TSPYL2, LRRC73, HGH1, MICAL3, UPF3B, SH3TC1, F5, RPS6KB2, TVP23C-CDRT4, NAIP, ZMIZ2, PAQR6, ZNF761, GSDMD, MIOS, SAT2, TRMT44, PRKACB, SRSF6, HOXC9, SYCE2, ENY2
Column: mbio.00655-22-s0003.xlsx-AE_BART_T_vs_pc_T-p_value_and_FDR_0_05_BART_and_AE_T_vs_pc_T

Paper: PMC9239068 (part 5 of 6)
